Source: Rummagene, which extracts columns of genes from supplementary tables. Genes are given as human symbols even where the study used another organism, and not in the table's order.

Genes (756): ABCC2 ABCG2 ABHD12B ABI3BP ACE2 ACP3 ACTA1 ACTG2 ACTL6B ACY3 ADAMTS8 ADGRG7 ADH1B ADM AFP AHSG ALDH1A1 ALDOC ALOX12 ALX4 AMBN AMTN ANGPT4 ANGPTL7 ANKRD1 ANKRD2 ANO2 ANXA10 ANXA13 APCDD1 APLP1 APOA1 APOA2 APOB APOC3 APOH APOL1 AQP10 AQP6 ARHGDIG ARL14 ARSL ARX ASCL1 ASGR2 ATF3 ATOH8 ATP1B2 ATP2B2 ATP4B ATP6V1B1 ATP6V1C2 B4GALNT1 BAMBI BARX1 BBOX1 BCAM BCAN BCAS1 BCHE BEX1 BHLHE41 BIRC3 BIRC7 BMP4 BMP6 BPIFB1 BRINP3 C11orf96 C15orf62 C16orf89 C19orf33 C1QTNF9B C20orf204 C3 C4BPB C7 CACNA1B CACNG6 CADM3 CALB2 CALCB CALML3 CAMK1G CAMK2N2 CAMP CAPN8 CARTPT CASQ1 CAVIN2 CCKBR CCL17 CCL2 CCL20 CCL21 CCL22 CCN1 CCN5 CD109 CD177 CD36 CD5 CD8B CDH10 CDH15 CDH16 CDH17 CDKN2A CDKN2C CDX2 CEACAM6 CEACAM7 CEBPD CEL CELF3 CELSR3 CES4A CGA CGB5 CHAD CHGA CHGB CHIT1 CHODL CHRDL1 CHRDL2 CHRNA1 CHST1 CHST2 CLCNKA CLDN16 CLDN17 CLDN18 CLDN2 CLDN5 CLDN6 CLEC2L CLEC3A CLIC5 CLMB CNN1 CNTN1 COL2A1 COL6A1 COL9A3 COLEC12 CORO6 COX7B2 CPN2 CPNE4 CPS1 CRCT1 CRISP2 CRISP3 CRLF1 CRTAC1 CRYM CSAG1 CSDC2 CSF3 CSN2 CSN3 CST1 CST2 CST4 CST5 CST7 CT45A10 CT83 CTCFL CTSE CTSK CTSV CTSW CXCL11 CXCL12 CXCL13 CXCL2 CXCL3 CXCL5 CXCL6 CXCL8 CYP17A1 CYP1B1 CYP26A1 CYP2A6 CYTL1 DACT3 DEPP1 DES DHRS2 DIO2 DLGAP3 DLK1 DLL3 DLX1 DLX2 DMBX1 DMRTA2 DNER DOK5 DPEP1 DPEP3 DPP4 DPP6 DPT DPYSL5 DRC11 DUOX1 DUSP1 DUSP2 DUSP5 EBF3 ECM1 ECRG4 EDN1 EDN2 EEF1A2 EFNA2 ELAVL3 ELF5 ELN ELOVL3 ENDOU ENPP1 ENPP3 ENTPD8 ENTREP2 EPHA7 EPHA8 ERVW-1 EVX1 EYA4 F2 FABP1 FABP3 FABP6 FABP9 FAM162B FAM89A FAM9C FAT2 FBLL1 FBP2 FBXL16 FDCSP FGA FGB FGF19 FGF3 FGF4 FGFBP1 FGG FHL1 FIBCD1 FILIP1L FKBP5 FLNC FMO3 FOS FOSB FOSL1 FOXC2 FOXL2 FOXQ1 FRMPD1 FRZB FXYD2 G0S2 GABRA3 GADD45B GAGE2A GAL3ST2 GALR2 GAP43 GAST GATA5 GCNT3 GDF10 GDF3 GEM GFRA4 GJB2 GLDC GNAT3 GNG13 GNLY GP2 GPIHBP1 GPR155 GPR15LG GPR173 GPR50 GPR55 GPR83 GPT GSDMC GSTA1 GSTA2 GSX1 GUCA2B GUCY1A2 H4C13 HACD1 HAND2 HBQ1 HHIP HLA-DQA2 HMGCS2 HMOX1 HMX1 HOXA6 HOXC13 HOXD11 HOXD4 HPD HPR HRCT1 HRK HSD11B1 HSD17B2 HSPB6 HSPB7 ID1 ID3 IDO1 IDO2 IER3 IGF2 IGFBP1 IGFBP6 IGFN1 IGLL5 IGLON5 IGSF1 IL13RA2 IL17B IL17C IL1A IL20RB IL23A IL32 IL33R IL6 INSL4 ISL1 ISL2 ISM1 ITIH1 ITIH2 ITLN1 ITLN2 JAM2 JCHAIN JPH2 JPH4 KANK4 KCNE4 KCNJ12 KCNJ4 KCNK3 KCNMB1 KERA KIAA1210 KIR2DS4 KIRREL3 KLF14 KLHDC7B KLHL35 KLK1 KLK2 KLK3 KLK5 KLK6 KLK7 KLK8 KRABD1 KRT1 KRT14 KRT15 KRT20 KRT24 KRT27 KRT28 KRT38 KRT39 KRT4 KRT40 KRT71 KRT72 KRT79 KRT85 KRTDAP L1CAM L1TD1 LAMA2 LBP LCE3D LCE3E LCN1 LCN15 LCN2 LEFTY2 LGALS3 LGALS4 LHX1 LHX2 LHX9 LIF LIPC LIPH LMOD1 LMTK3 LOC102724971 LRP2 LRP4 LRRC15 LRRN3 LRRN4CL LTF LTK LY6H LY6L LYPD2 MAFF MAGEA8 MAGEC1 MAGEC2 MAMDC2 MAP7D2 MASP1 MCCD1 MEI1 MEOX1 MEOX2 MESP2 METTL24 MGLL MGP MIA MKRN3 MLC1 MME MMP13 MMP3 MMP9 MPPED1 MRAP2 MRC1 MRGPRF MS4A1 MT1A MT1B MT1H MTCL1 MTUS2 MUC3A MUC4 MUC5AC MUC6 MUCL1 MYH11 MYL10 MYL2 MYL3 MYLK MYOCD MZB1 NAT8 NCCRP1 NEFH NEFM NELL2 NEU4 NEUROG3 NKAIN4 NKX1-2 NKX2-1 NKX2-5 NKX6-1 NLRP5 NODAL NPPC NPR3 NPW NR2F1 NR4A1 NR4A3 NR5A1 NR5A2 NRTN NSG2 NT5DC2 NUDT10 NUPR2 NXPH3 OBP2A ODAM OGN OLFM3 OLFM4 OLIG1 OPRK1 OR2B6 OR2I1 OR7E24 ORM1 ORM2 OSR1 OSR2 OTOS P2RY14 PADI3 PAGE1 PAGE2 PAGE4 PCDHGB7 PCSK1 PDCL2 PDK4 PDLIM3 PEG3 PF4 PGC PHEX PHF24 PHLDA2 PI16 PI3 PIP PIPOX PKNOX2 PLA1A PLA2G2D PLA2G4D PLAC8 PLAC9 PLN PLXNB3 PNLDC1 PNMA2 POSTN POU4F1 PPP1R12B PPP1R14A PPP1R1A PPP1R3C PRDM1 PRLH PRND PROK1 PRPH PRSS3 PRSS50 PSD PTCH2 PTGER1 PTGER3 PTGIS PTH1R PTPRT PTX3 PVALB QPCT RAMP3 RAPSN RASD1 RASL11A RBP4 RBP7 RCAN1 RCAN2 REG1A RELN RERG RHOXF1 RIMBP2 RIMKLB RIPPLY3 RNASE7 RND3 RNF39 ROS1 RPL10L RPRM RPRML RPS21 RSPO1 RSPO3 S100A1 S100A10 S100A3 S100A5 S100A6 S100B S100P SBSN SCGB1A1 SCGB1C1 SCGB1C2 SCGB1D1 SCGB2A1 SCGB2A2 SCGB3A1 SCN1A SCN3A SCUBE2 SCUBE3 SEMA3G SEPTIN3 SERPINA1 SERPIND1 SERTM1 SERTM2 SFRP1 SFRP4 SFRP5 SFTPB SHH SHISA2 SHISA3 SHISAL1 SIGLEC11 SIGLEC16 SIX3 SLC12A3 SLC13A2 SLC13A5 SLC16A11 SLC17A7 SLC17A8 SLC17A9 SLC26A4 SLC26A9 SLC39A8 SLC46A2 SLC47A2 SLC4A4 SLC5A5 SLCO4A1 SLIT1 SLITRK2 SMIM24 SMIM32 SMR3A SMS SNORC SOCS2 SOD3 SOHLH1 SORBS1 SOX14 SP6 SP8 SPAG11B SPARCL1 SPINK1 SPINK13 SPINK2 SPON1 SPRR2E SRPX SSPN SSTR1 SSTR5 STRA8 STUM SULT2B1 SYCE1L SYNDIG1L SYNPO2 SYT2 SYT4 TAC1 TAC3 TACC1 TAFA5 TAGLN3 TBX10 TBX3 TCEAL7 TCF15 TCF23 TCHH TCN1 TDO2 TDRD12 TENM3 TENT5B TEX101 TF TFF1 TFF2 TFR2 TG TGFB2 TGFBR3 TGM6 THBD THRSP TIPE3 TKTL1 TLX1 TM4SF20 TM4SF4 TM4SF5 TMEM119 TMEM132E TMEM158 TMEM163 TMEM179 TMEM190 TMEM72 TMSB15A TNFRSF11B TNFSF11 TNFSF9 TNIK TNXB TP63 TPBGL TPSD1 TRABD2A TRH TRIM15 TRIM29 TRNP1 TRPV6 TSHZ3 TSPAN2 TSPAN8 TTR TUBA3C TWIST2 UGT2B17 UGT2B4 UGT2B7 UPK1A UPK1B UPK2 USH1G VAX1 VCX3A VCX3B VGF VPREB1 VPREB3 VSIG1 VSIG8 VSNL1 VTN WT1 ZCCHC12 ZFP36 ZFR2 ZNF626
Column: Table_4.xlsx-Table_S4-Table_S4_Differentially_expressed_genes_selected_between_low-_and_high-risk_score_groups
Caption: DEGs were found (p < 0.05, fold change > 1.5, detailed information shown in **Supplementary Table 4**)  Click here for additional data file

Genes (6): APOL1 CCL17 KRT15 KRT71 KRT79 RBP4
Column: Table_1.xlsx-Sheet1-Table_S1_Primer_sequences_of_the_targets_used_in_real-time_PCR; Table_9.xlsx-Sheet1-Table_S9_Detailed_Pearson_correlation_coefficient_between_hub_genes_and_TIICs
Caption: consent of the patients. Primer pairs used for each hub gene were shown in **Supplementary Table 1**  Click here for additional data file

Paper: PMC7737471
